Paper: PMC9982007
Gene lists read by software from the paper's tables and supplementary files (Rummagene). Names were converted to human gene symbols, whatever the organism studied; row order is not kept.

Column: Table_1.doc-0-Gene; Table_1.doc-1-symbol; Table_1.doc-2-symbol; Table_1.doc-3-symbol; Table_1.doc-4-symbol; and 2 more
Caption: PCR Master Mix (Thermo Fisher Scientific, Massachusetts, US) and the gene-specific primers mentioned in **Table S1**  Click here for additional data file
Genes (5): SCARB1, ACE2, TMPRSS2, AXL, NRP1
